Paper: PMC6056057
Source: Rummagene, which extracts columns of genes from supplementary tables. Genes are given as human symbols even where the study used another organism, and not in the table's order.

Column: pone.0201071.s004.docx-0-Gene_symbol
Caption: independent transcriptomic studies. Genes in each section of the Venn diagram are listed in **S4 Table**  List of the overlapping genes containing LINE-1 insertion identified in at least two studies.(DOCX)  Click here for additional data file
Genes (62): ADRA1A AHNAK ALCAM APPBP2 ASB13 ATP9B BBS1 BCL2 CAMSAP1 CAMTA1 CCAR1 CD44 CD6 CDS2 CTSB DSTN EIF1AX EIF4G3 EP300 EP400 GLTP GNAO1 HERC1 IDS ING3 KLHL5 KMT5B LRIG2 LYST LYZL4 MAML3 MMP16 MRAP MSH3 MYO9B NFYA NSD3 ODR4 OSBPL8 PCNX1 PLPBP PPM1A PRPF39 PRRX1 QKI RNF7 RUNX3 SEMA4D SLC6A6 SLC8A1 SON ST8SIA4 STK38L TERF2 TLR8 TMEM33 TRIM33 TSC22D1 USP25 USP47 WASHC4 XRN2

Column: pone.0201071.s004.docx-0-Gene_symbol_1
Genes (63): ACTN1 ANP32A ASXL2 BBX BIN2 CBL CHDH CORO1C CREBBP CSNK2A1 CYRIA EMSY ESR1 ETF1 FANCA FEZ1 FGD2 FN3K GRIK2 HDAC3 HEXB ICA1 INPP5F ITGA6 JARID2 JPT1 LANCL2 LRIG1 ME2 MIPOL1 NAP1L1 NF1 NOTCH2 ORMDL1 OTOF PABPC1 PDCD1LG2 PLA2G2D PLAA PLEKHG5 POLDIP3 PPP3CB PRKAG2 PTPRC SBF1 SH2D1B SH3BP2 SP2 SVIL SYNCRIP TDP1 TFCP2 TRIM4 UBE2B VDR WNT9A WWP1 XPO5 YES1 ZBTB16 ZFYVE16 ZNF627 ZXDC

Column: pone.0201071.s004.docx-0-Gene_symbol_2
Genes (62): AAK1 ADPGK ANKMY1 ANXA7 ARHGAP26 AZIN1 CACNG6 CASP4 CDC42 CEACAM1 CTBP2 DDX27 DDX59 DOCK2 FBXO38 FLCN GNB1 GORASP2 HACD2 HECW2 HOOK1 IFNAR2 IGFBP7 IL1RN INO80 MAP3K4 MAPK1 MBP N4BP1 NIN OGFRL1 OSBPL1A PACS2 PAN3 PDK3 PHKB PIAS1 PIGA PLXDC2 PPP1CB PTPRE RAB22A RANBP9 RCBTB1 RECK SBNO1 SEMA7A SENP5 SLC16A6 SLC35E1 SLC7A1 SNX27 SYNE1 TRIP11 TUT7 UBR1 USP31 ZNF445 ZNF493 ZNF559 ZNF567 ZNF91

Column: pone.0201071.s004.docx-0-Gene_symbol_3
Genes (61): ACMSD ACSL5 ACTR2 AGPAT3 ARID1A ATXN1 BACH1 BAZ2B BRPF3 BTBD2 CD1D CDH26 CHMP4B CLN8 CSN3 DCK DDX6 DHX30 EPHA8 FCER1A HGF HMGA2 IQGAP2 KIF13A KIF3A KLHL8 LAMP2 LGR6 MBTPS1 MEF2A MRTFB MSI2 MYH9 MYNN NAB1 NFIB NHS NRP2 PAK2 PAPPA PPIG RANBP17 RBMS1 RCOR3 RIDA RIT1 SLC15A1 SPAG16 SPTAN1 TLL2 TNFSF8 TRIM23 TUBGCP3 USP33 WDR1 WNK1 XRCC6 YY1 ZNF180 ZNF540 ZNF585B

Column: pone.0201071.s004.docx-0-Gene_symbol_4
Genes (59): ADAMTSL1 ADNP APLP2 ARVCF ATP6V0A4 BRD1 BRWD1 CDC5L CILK1 CPNE3 CREB1 DGCR2 EIF4B ELOVL4 ENAH EPHA1 ETS1 FKBP1B GALNT7 GPR107 GTF3C2 GYPB HCN2 HIPK1 HNF4A KLF12 KPNA6 LHX6 MBNL1 PARD3 PARP10 PDPK1 PGM2 PIP PKN2 PRKCH PRPF4 PTEN PTPN11 RAP1B RBBP4 SAP130 SEC23A SERPINE2 SP1 SSH1 STX7 TAF4 TIMP2 TLE4 TLR2 TOP1 TRIO UBE4B UBL3 UBR2 USP6 VPS13D WDR4

Column: pone.0201071.s004.docx-0-Gene_symbol_5
Genes (43): ACOX1 ANK1 ANKRD12 ANTXR2 AP3D1 ATP2A2 CANX CTSC DICER1 DYRK1A ELF2 EWSR1 GNB5 GSTA3 LARS1 LGALS8 MAP3K5 MGAT4A MTF1 MYCBP2 NMNAT3 NRP1 PECAM1 PHF20L1 PLXNC1 PPFIA1 PPP2R2C PTPN3 RAD51 RNF125 SLC23A2 SMARCA2 SPG21 SSX2IP ST3GAL3 STK4 TBC1D5 TUBGCP6 UBQLN1 VDAC2 WWP2 ZNF420 ZNF638
